Paper: PMC3119493
Gene lists read by software from the paper's tables and supplementary files (Rummagene). Names were converted to human gene symbols, whatever the organism studied; row order is not kept.

Column: v1.xml-Table_3-Protein_symbol
Genes (22): APOA2 BCAN BCAS1 CKB CLTC DNAJA2 ECHS1 FSCN1 GAPDH GSN HADHA HK1 HSD17B4 HSPD1 PPIA PTGES3 RHOC SEPTIN5 SYN2 SYP TF YWHAQ
